Source: Rummagene, which extracts columns of genes from supplementary tables. Genes are given as human symbols even where the study used another organism, and not in the table's order.

Genes (26): MKRN2, PLEKHA1, FAM3C, WNT16, EFR3B, PARD3B, PNPT1, PMCH, WASHC3, EIF2S2, PEPD, NUP37, BANK1, DRAM1, SLC39A8, ADCY3, RALY, HTRA1, DNAJC27, EFEMP1, ZNF219, KLF12, ARHGEF40, IGF1, TSEN2, MKRN2OS
Column: 41467_2022_29525_MOESM4_ESM.xlsx-Sheet1-nearestGene
Caption: Liver Accelerated Age respectively (Table 1, Fig. 5, Supplementary Fig. S5, Supplementary Data Table **S1**)  Supplementary Data Table S1

Genes (7): F9, F8, F3, F7, F2, ATP5PF, F5
Column: 41467_2022_29525_MOESM26_ESM.xlsx-Sheet1-Data_Fold
Caption: Supplementary Data Table S23

Paper: PMC9007982
